Paper: PMC6969463
Gene lists read by software from the paper's tables and supplementary files (Rummagene). Names were converted to human gene symbols, whatever the organism studied; row order is not kept.

Column: 12974_2019_Article_1678.nxml--Category
Caption: expression of cytokines, TLRs, microglia inhibitory signals, neuronal synaptic markers, and trophic genes (Table **3**)  Repopulation of microglia changes immune and neuronal gene expression. Brain slices were treated with vehicle or underwent microglial depletion with PLX3397 for 10 days, followed by repopulation for zero, 7 or 14 days. Gene induction was assessed by RT-PCR. Mean ± SEMCytokinesIL-1βIL-4IL-6IL-10Toll-like receptorsTLR3TLR4TLR5TLR7TLR9Microglia markersTREM2CD200RCX3CR1IL-4RIRF8CD68C1qAC3Neuronal genesmGluR3mGluR5mGluR8NR2ANR2BPSD-95SynapsinCX3CL1Other genesGFAPGRBDNFNGF
Genes (20): BDNF C3 CD200R1 CD68 CX3CL1 CX3CR1 GFAP GRIN2A GRIN2B IL10 IL4 IL6 IRF8 NGF TLR3 TLR4 TLR5 TLR7 TLR9 TREM2

Column: 12974_2019_1678_MOESM1_ESM.docx-0-Supplemental_Table_1_Primers_for_RT-PCR_analyses
Caption: using random primers (Invitrogen) and reverse transcriptase Moloney murine leukemia virus (Invitrogen). After a **1**  Additional file 1: Table S1. Primers for RT-PCR analyses
Genes (19): BDNF CD200R1 CX3CR1 GRIN2A GRIN2B IL10 IL4 IL6 IRF8 NGF NGFR TLR2 TLR3 TLR4 TLR5 TLR7 TLR8 TLR9 TREM2
